Paper: PMC11306721
Gene lists read by software from the paper's tables and supplementary files (Rummagene). Names were converted to human gene symbols, whatever the organism studied; row order is not kept.

Column: 262_2024_3786_MOESM6_ESM.docx-2-Gene
Genes (13): CD274 CD80 CD86 CTLA4 CXCL10 CXCL11 CXCL9 GAPDH GBP4 HAVCR2 LAG3 LGALS9 PDCD1
